Source: Rummagene, which extracts columns of genes from supplementary tables. Genes are given as human symbols even where the study used another organism, and not in the table's order.

Genes (1154): ANGPTL2, CPEB4, CAMLG, LCK, PLAGL1, LCN2, DNAH8, ZNF503, NXF3, RGS4, FNDC1, ERCC6L2, CCDC88B, ALKBH4, AMD1, NDRG1, PCDHGA9, AKR1B10, SPEN, ARMCX2, ABHD11, SOBP, SRPX2, CYP4X1, ZNF394, IQCE, IBTK, TMOD4, SNX9, AGER, JRK, CDKL5, SOX7, GMEB1, RGL1, SERPINA5, PHF1, NCOA7, VPS18, TAF13, RLF, PALLD, F5, GPR3, BCAR3, H2AC8, RAB33A, IL13RA2, SHC3, ZNF786, TBX2, EDEM3, DFFB, S100A10, PIK3R3, SLC27A4, MBNL3, ANXA6, CLK2, FAM43B, TNS1, EIF4EBP1, IFRD1, HBEGF, CD36, RNF170, F13A1, SH2D5, C1orf198, DYNLT4, ZNF736, TNC, RIPOR2, F3, KCTD12, ZBTB43, CHI3L1, ANKRD18B, SLC9A7, TNFRSF10B, TUBB4B, STARD8, PIK3CG, NOXA1, RCAN2, TRAF3IP2, H2BC18, CD1D, RGS20, MFSD2A, H1-4, CDON, CITED1, SPON1, FGL2, PTTG1, EYS, ERMAP, TFPI2, MARCKSL1, HSPB8, PTGS2, ITGBL1, TP53INP1, RNF19B, EPDR1, ZSCAN31, RIMKLA, CA3, FMOD, ARC, GPX3, STRA6, SLAMF8, TSPAN6, CEBPD, RELN, PPFIA4, SFRP1, IER3, MAD2L2, GSDMC, SCYL3, NTSR1, PDLIM2, SMIM3, DENND3, DDR2, PRRX1, SLC36A1, IL6, STX1A, SQLE, CALD1, SLC44A4, ITGA10, DICER1, ZXDA, SLC34A3, COL9A2, PHF13, MSMP, PRSS22, KCNMA1, AEBP1, NINJ1, CLIC3, RRAGC, RIT1, RIPK2, CA6, COL5A1, TNFAIP3, OGN, PHACTR4, TMEM64, TMEM151B, SBSPON, MYCBP2, KBTBD2, IGFBP1, TMEM140, ABLIM2, RNF207, TOR1AIP2, MET, RPS6KA6, ZNF683, LMNA, CFH, ITM2A, SERPINE1, GOLT1A, PNRC1, KCNQ5, EMD, ZNF362, KCND3, USP53, SMC5, PDGFD, EMILIN2, MPP1, CITED4, FBP1, CAPN6, PFDN2, TCEAL2, NIBAN1, FHL1, RNF217, ZNF517, CAMSAP2, MARCHF1, DDX60, CSGALNACT1, FCGR2A, YWHAG, TRABD2B, SLC44A1, ZXDB, ARHGAP26, BRD4, EEIG1, SF3B4, PERM1, ZNF711, MTRF1L, CYB561D1, EXT1, CCDC9, TMEM168, ZNF449, FRS3, TRAPPC14, TMTC1, PARD6G, ZNF41, GNG12, SV2A, PDLIM5, FASTK, BIRC6, SNCG, S100A9, PRKRIP1, GNAI1, INSIG1, CLVS1, NEURL1B, RAB39B, FABP4, SPIN4, PWWP3B, SLC20A2, EXTL3, BACH1, RUSC2, FLNA, CAV1, ID4, NEDD9, MAP7D1, CLIC4, YRDC, HSP90AB1, COL5A2, GTF3C4, KCNK5, NOX1, RFX3, MRAP2, NFIL3, STEAP4, ZBTB38, TFE3, HSF2, PDZD8, RBM24, CAMK2A, TLR7, DOCK8, ZNF691, CTNNAL1, PIP5K1B, CDK2AP2, SMTN, TMEM51, CA2, FAM53C, OSGIN2, PRR7, SOX9, KLHL15, KIT, IDS, HABP4, GLI3, ELF4, EPS8L2, NECAB1, RPS6KA4, EFR3A, TOE1, CFTR, PRELP, PLEKHA6, EFNB1, ZNF483, NPC1L1, IL22RA1, ABCA1, FPGT, NIPAL3, LUZP1, SOD2, CCNE2, SAP25, ADCYAP1R1, STRIP2, PRRG1, PHKG1, LAMC1, MLXIPL, FAM169A, CDKN2B, IER5, UFSP1, ZSCAN20, CYTH3, RADX, HSPG2, TRAM2, ZBED8, PFKFB2, CX3CL1, IRF1, CPD, HSPA1B, CFLAR, FKTN, SNIP1, TLE4, RBP7, STK17A, TNFRSF11B, VIM, RARRES1, SEMA3C, BCAS2, KRTAP3-2, TSTD2, SLC35B4, NFE2L3, ZKSCAN1, ZDHHC18, RGS5, SVEP1, PCDHB7, PCDHGA4, CD2, FNIP1, CD55, DPYSL3, VPS13A, PLPP3, SYBU, PCDHGC3, SCAND3, TES, DNALI1, LRATD2, PDGFRB, TOR4A, MCM9, GCLC, ARSI, ADGRG2, TUBB2B, GOLM1, AKR1B1, BEX2, AUNIP, FNDC5, TXLNA, ENPP4, RNF139, SLC2A1, TCEAL3, COL11A2, TEKT2, UPP1, CA9, RASAL1, DYRK3, ALOX15B, SACK1B, RGS2, PDPN, TNFRSF25, ARID5A, ATF3, COL8A2, TMEM245, SMARCA1, CLK4, FAM86B1, DOLK, SLC29A1, SIAH3, GNA14, MSMO1, RNF224, CRB2, TGFBR3, EEIG2, VLDLR, ABCB1, KCNC4, TMOD1, ALS2, POU5F1, SLCO5A1, ZDHHC14, RPL35, LDLRAD1, PPP3CC, PCDHGA2, HPCAL4, SNX8, CIART, CFAP144, TPRN, HMBOX1, SYNE1, EFNA1, SERTAD4, AQP1, UHMK1, GPNMB, NCF2, PTP4A1, ZSCAN16, ARL4A, COL4A6, ABTB2, TNFRSF21, CREB5, ACHE, AFAP1L1, PCDHGB4, NACC2, ZSCAN9, C8orf48, MTERF1, ALX3, ZDHHC20, ATP1A1, ULBP1, LHX4, DTL, SDC2, RGP1, LMX1B, EDN1, XKR8, AK4, LSS, ATP1B1, MUC1, HSPA5, CARD11, BCLAF1, S1PR1, PLA2G2A, HSPA4L, SLAMF7, ARHGAP29, CTBP1, FAM20B, GSTM5, ELOVL5, ZC3H12A, LRRC8A, FREM1, TCAF2, DMRTA2, GLUD2, ZNF770, MSN, RPS18, GEM, TSPAN7, GALNT12, SRA1, AGL, AJAP1, NDST1, PIAS1, FGD3, FANCC, CFAP126, PRUNE2, AGMAT, GSPT2, EPHX4, POU6F2, ZDHHC12, STK32A, PIK3C2B, TPM2, GLA, CAV2, RNF39, LCA5, RNASEL, QKI, VPS37B, B4GALT2, CFAP45, MAFK, DYNC1I1, KLF4, DNTTIP2, CAMSAP1, TNFRSF10A, TMEM47, MAN1A2, ELF3, PIM1, USP42, HYCC1, SF3B5, ADGRF1, FGFR1, HGF, ENPP5, ARHGAP30, CD84, NAGK, CADM3, CNN3, SLIT3, TIAM2, MICU3, NAMPT, DKK4, CAMK1G, HUS1B, UAP1L1, FOXO3, C6orf89, MARCHF5, CPT2, SYK, ZNF680, IRF6, WIPF3, EFHD2, MFAP3, HILPDA, CCN1, HIVEP2, SERPING1, ZNF596, RESF1, IL6R, UBXN7, ZFP36L2, EDN2, KLF9, UAP1, FRMD3, BRAF, GRAMD4, AHR, IFI6, KCTD7, TOR1AIP1, GRIN3A, BTBD19, CD177, NYAP1, SPSB1, S100A16, GPR157, ZBTB17, AMER1, ERMP1, H2BC5, OVGP1, PNMA3, GJB3, PGM5, SLPI, TMEM181, COL14A1, H2BC21, ADGRL2, IGIP, VEGFA, SELE, PAF1, PARS2, PPP1R15B, THEM5, TMEM132C, POLR3D, CLDN4, ARHGEF5, LFNG, RECK, FANCB, ZNF703, BEX5, RBM15, RNF122, GLDC, CYSRT1, PIP5K1A, SAP30L, SLC16A1, SH2D2A, UBALD1, CCN2, FMNL2, TSPYL2, HDX, GADD45A, KPRP, NR4A3, NPR2, ZNF879, CLDN11, C8orf88, NAP1L2, UBE2H, SLC35D1, ZNF574, CD274, COL1A2, TCF7L1, KCTD9, FRS2, NMNAT1, GFUS, NRARP, ZNF117, POP1, MCL1, BDKRB1, PLIN2, RBMS1, SNAI2, ATXN7L2, CALU, CRIP3, POLR2J3, LPA, DEPTOR, ETV3, GPR85, RXRA, BSPRY, H1-2, TMED5, HLA-F, ZFHX4, CLEC5A, RAB19, ACKR1, TBC1D13, SLC26A2, C1orf52, SRSF12, SH2D4A, LAMC2, SEC16B, SDCBP, COL12A1, PCDHB10, PPP1R14C, CDC42EP1, RNF223, LAMB3, CTH, GTF2B, PNMA2, DUSP4, GTF2IRD2, LSMEM1, LYPD2, GPC4, ISG15, PDP1, TYRP1, MYC, PRKD2, TCF4, LRP11, IL36G, UNC5CL, UBE2C, NUP153, FBLIM1, LGR6, TIGD5, BCORL1, FOCAD, CDKN1A, COL22A1, TCEAL7, RNF182, IGFBP3, SYTL1, MNDA, PAPPA, KIAA0040, FOXQ1, AKNAD1, STX11, CHST7, TMEM255A, MAP3K1, MEGF6, FDCSP, RGS1, GIMAP4, NPM1, HIPK1, SPRR1A, C3, JUN, C2CD4D, PJA1, FAXDC2, SLC22A4, AKIRIN2, FBXO32, TRMT13, NKX3-1, MED30, LETM2, RALGDS, TMEM125, KIAA1614, PIR, LY6D, DAAM2, WDR81, TRAF3IP3, ARSL, C1S, RPS27, HIVEP1, PREX2, CRIP1, USP38, HDHD3, SLAMF6, ZNF425, E2F2, SULT2B1, LRBA, UST, B3GNT3, ADAM9, DENND2C, CPE, SYNPO, CCL2, DAB2, DNAJC16, FRK, GAS1, SGCD, BTN2A2, FSCN1, SCML1, ENOX2, GPR153, NEU1, EPHA2, ZNF75D, ZNF165, ORAI2, PTPRC, CYSTM1, REEP2, ARPC5, HLA-DRB5, EPHA1, TTC9, SAT1, ZNF322, ADCK5, CLIC5, C1orf74, SOD3, CACNA1H, ACSL4, IFNLR1, TNFRSF10D, ADCY7, KCTD1, FBXO33, TMEM164, NDNF, GCLM, MROH6, ZFAND2A, HERC4, NIPAL4, CACHD1, TMEM119, TACSTD2, RRAGD, SLC25A33, KHDRBS3, THBS2, PDK4, ACSS1, GPR107, TNF, L1CAM, CYP51A1, CDK14, TMEM130, ZNF169, ULBP3, STK40, COX7A1, RABGEF1, MICA, AGR3, CNKSR3, DNAJA1, OLFM1, AKIRIN1, AOC1, C1orf146, CKS2, MEX3A, CD83, LANCL3, TGFBR2, HEY1, LRP12, RGS16, RPS8, VPS13D, MPDZ, ANXA1, HMGA1, MAK, HLA-G, EPB41L2, FN1, IFFO2, FAM78A, ZNF281, PRKAB2, EZR, SLC45A4, MTCP1, CTSL, PPP1R18, CLDN3, UBE2G1, B3GALT6, PTP4A2, HENMT1, KLF10, HPRT1, C5orf24, RPS14, S1PR3, GSTM3, TIMP2, MYOC, EXO5, LRRC8C, SLC6A8, ZNF311, AGO3, UBE2D4, MARCHF3, TMEM184A, ZNF696, GFPT2, BIN3, SULF1, MAP7D2, PLAAT4, NFKBIE, SOAT1, CAMTA1, RANBP17, TRIM7, FRMPD1, NUDT11, LCN12, AGO2, SQSTM1, RAB25, DNAJB4, SHB, KISS1, ID3, RCBTB2, MATCAP2, ATP6V0A4, TUBB2A, CIMAP3, SYTL4, FST, ZBTB41, DAB2IP, PLOD2, FYN, FBXL6, PCDHGA3, EEPD1, HECA, CCDC71L, RECQL4, ARRDC3, ANK1, ZNF572, PTPN12, ZKSCAN4, GABRA3, CSF3R, AASS, ZBTB6, HRH1, PKHD1, APLN, RPS10, SLC25A25, RPS20, RCSD1, SCG2, SLC9A1, SPRR1B, YOD1, GTF2IRD1, ANKRD18A, SAPCD2, RP2, RAB24, MEGF10, NBPF3, SPINK1, SAMD9, CACFD1, ZBTB34, SPATA31G1, STC1, ZNF354C, RASGRF1, HSPA1A, SLC34A1, RER1, TMEM38B, FMO1, DOK3, C6orf163, ARMCX6, SLC25A43, CCN6, CA12, FOXP3, TTC22, TMCO6, CD164L2, TSPAN17, MAPK13, LIX1L, CCL21, VANGL1, LONRF3, PIGA, ST6GALNAC1, S100A2, PLEC, BTG2, PGAM2, DDX3X, SOWAHA, POLB, MTUS2, IVL, SYNJ2, KPNA7, NUAK2, GLT8D2, MRPS24, TONSL, DOCK11, SCAND1, H2AC20, SLC35E2B, DBF4, LURAP1L, VGLL1, ANGPT1, UBTD2, UGCG, SEPTIN11, BCL10, VKORC1L1, TTC39B, MAOB, AFF4, ASAP1, ZNF107, H6PD, DUSP1, NRG1, LRRC38, KLHDC9, PRDM2, HES5, MYOT, KCTD20, GARIN1A, UBAP1, LGALS7, PEG10, DNAJB9, UCK2, ANGPT2, CASP8AP2, SNTB1, PRSS8, SLC12A2, LMOD1, CILK1, KMT2E, ICMT, SPRY4, NUP210L, SLC35B3, RPS6KA2, CD34, MEF2D, NLGN4X, ASPN, GLIS3, CYB5R5, ARL5A, AKAP12, PAQR5, PAQR7, VPS37D, SERPINA3, SGK1, DCBLD2, SERPINF1, SESN2, TLCD4, STC2, NTNG2, CSNK1E, LEAP2, LYNX1, PPP2R2A, DIPK1A, PCDHGB1, ZFP62, GRB10, PXDC1, PTGFR, ANO9, KLHL21, GABRE, GPLD1, MYLK4, THEM6, ATP8B2, IFI27, TNFSF15, SFN, EGR1, UBE2R2, PIM2, HSPA6, MAMDC2, GRHL3, MTF1, STPG1, RPL39, STAT2, DHRS3, CCDC181, ADORA1, NKX2-5, ERCC5, RAB11FIP1, BMP8B, BAAT, CITED2, CELSR2, PDLIM4, PUM1, DSE, NEK7, MEIS1, DUSP9, RCBTB1, STK10, RAB32, ABL2, GCNT1, MARCKS, LRRC4, EPS8L1, TP73, CCM2, AHDC1, RLIM, GPRASP1, TFAP2B, PPIL2, VAV3, DIAPH1, FPGS, NCMAP, SEMA4C, MIF, UPK3B, DNAJC6, ATP6V0C, CA14, PRDM1, S100A8, IGF2BP2, PRSS16, FKBP5, MYCL, FXR1, COLGALT2, SLC39A14, ZNF658, ZFP41, TGFBR1, ZFAND5, CELA2B, PTPRF, HEYL, PCDHGA12, COL27A1, SLC45A1, COL16A1, GPSM2, JADE2, TRIB1, MID1, MXRA5, KPNA4, PACSIN1, LMTK2, PDIK1L, PLK3, ST3GAL1, SERPINB9, ERRFI1, TNS3, PSCA, IMPG1, SYT11, PNPLA8, PEX13
Column: 41598_2020_66735_MOESM7_ESM.xlsx-all_DEG_in_DESeq2_and_Cuffdiff-Table_S5_Differentially_expressed_genes_DEG_by_DESeq2_analysis
Caption: Supplementary Information7

Paper: PMC7303170
